Source: Rummagene, which extracts columns of genes from supplementary tables. Genes are given as human symbols even where the study used another organism, and not in the table's order.

Genes (39): ARMH1, AZU1, C1QTNF4, CITED4, CLEC11A, CLMB, CST7, CTSG, DDX11, DEFA4, DEFB1, ELANE, ERLIN1, FKBP11, FUT4, HERC5, HGF, KCNE5, MCM6, MGST1, MLC1, MPO, MS4A3, MTARC1, MYB, NKG7, NUCB2, PCLAF, PRSS57, PRTN3, RAB44, RGL4, RNASE2, RNASE3, SERPINB10, SERPINB8, SLC43A1, TOP1MT, TSPOAP1
Column: EMS211310-supplement-Table_S1.xlsx-C2-GMP

Genes (1567): AAMDC, AAR2, AASDH, ABCB1, ABCB7, ABCC1, ABHD10, ABHD17B, ABL2, ABLIM1, ABRAXAS1, ABRAXAS2, ABT1, ACAA2, ACAP1, ACAT2, ACBD6, ACCS, ACOT13, ACOT2, ACP6, ACSM3, ACSS1, ACTL6A, ACTR6, ACY1, ACYP1, ADA, ADAT2, ADCY3, ADGRG1, ADK, ADNP, ADPRM, AEBP1, AFAP1L2, AFMID, AGBL5, AGL, AGPAT4, AHDC1, AK3, AK6, ALDH18A1, ALDH1A1, ALDH1B1, ALDH6A1, ALG6, ALG8, ALG9, ALKBH2, ALKBH4, ANAPC1, ANAPC10, ANAPC7, ANGPT1, ANKLE2, ANKMY2, ANKRD26, ANKRD27, ANKRD28, ANKRD36, ANKRD36B, ANKRD36C, ANKRD46, ANKS3, ANTXR2, AP1G2, AP3M1, AP4B1, AP4M1, APP, ARB2A, ARHGAP22, ARHGEF3, ARHGEF9, ARID5B, ARL13B, ARL15, ARL16, ARL2, ARL4D, ARMC6, ARMC8, ARMCX1, ARMH1, ARSD, ARSK, ASB9, ASF1A, ASH2L, ATAD1, ATG10, ATG4D, ATIC, ATP23, ATP2A3, ATP2C1, ATP6V0A2, ATP6V0E2, ATP8B4, ATPSCKMT, ATXN7L1, ATXN7L3B, AUH, AUTS2, B3GALNT1, B3GNT2, B4GALT6, B9D2, BAALC, BAMBI, BCAS4, BCL2, BCL7A, BCR, BDH1, BDH2, BEND5, BEX2, BEX3, BICD1, BICRAL, BIN3, BLMH, BLZF1, BMP1, BMS1, BNIP1, BOLA1, BOLA2-SMG1P6, BRD8, BRF2, BSCL2, BSPRY, BTBD3, BTN3A1, C11orf21, C12orf43, C12orf76, C14orf93, C15orf40, C16orf54, C1QTNF4, C1RL, C20orf96, C21orf58, C2orf69, C9orf43, CA8, CABIN1, CALCOCO1, CALCRL, CAND1, CASD1, CASP2, CASP3, CASP6, CASP7, CASP8, CAVIN1, CAVIN2, CBFA2T3, CBX2, CBX5, CCAR2, CCDC102A, CCDC122, CCDC125, CCDC127, CCDC14, CCDC152, CCDC171, CCDC18, CCDC25, CCDC28B, CCDC34, CCDC71, CCDC97, CCNB1, CCNB1IP1, CCND2, CCNJ, CCNT2, CD109, CD200, CD244, CD320, CD34, CD38, CD69, CD7, CD79B, CD82, CDADC1, CDC23, CDCA4, CDCA7, CDCA7L, CDK17, CDK2, CDK6, CDKN2AIP, CDT1, CEBPZOS, CENPC, CENPF, CENPH, CENPK, CENPT, CENPU, CEP192, CEP20, CEP290, CEP41, CEP57L1, CEP68, CEP83, CEP85, CEP95, CEP97, CERCAM, CERS5, CERS6, CETN3, CFAP119, CFAP20, CFAP298, CFAP36, CFAP68, CGRRF1, CHD1L, CHEK2, CHRFAM7A, CHRNB1, CHST11, CHST12, CHST13, CHST14, CIAO3, CIAPIN1, CIBAR1, CKAP2, CKB, CLCN3, CLDN10, CLDN15, CLEC11A, CLP1, CLSTN3, CMBL, CMSS1, CMTM8, CNKSR3, CNNM2, CNOT10, CNPY2, CNST, CNTROB, COA1, COG6, COIL, COL24A1, COPG2, COQ4, COQ8A, COQ8B, COQ9, COX11, COX15, CPA3, CPLANE1, CPT1A, CPT2, CPXM1, CRCP, CREB3L4, CRIPT, CROCC, CRY1, CRYGD, CRYZL1, CSGALNACT1, CSPP1, CSTF1, CSTF2T, CSTF3, CSTPP1, CTPS1, CTPS2, CTSF, CTSW, CUL4A, CUTC, CXXC1, CXXC5, CYFIP2, CYP2R1, CYTL1, CYYR1, DAPK1, DBN1, DCAF13, DCAF16, DCAF17, DCAF6, DCTD, DCTPP1, DCUN1D5, DDHD2, DDX1, DDX19A, DDX50, DDX55, DEPTOR, DFFA, DGKE, DGLUCY, DIMT1, DIPK1B, DKC1, DLG1, DLK1, DLST, DMAC2, DMAC2L, DMAP1, DNAAF2, DNAH14, DNAJC18, DNAJC9, DNAL4, DNMT3A, DNMT3B, DOLPP1, DPF2, DPH1, DPH5, DPH6, DPH7, DPPA4, DPY19L3, DSG2, DSTYK, DTD1, DTNB, DTWD1, DTX3, DUS2, DUS3L, DUSP10, DUSP11, DUSP12, DUSP28, DVL2, DYNC2I1, DYNC2LI1, DYNLT5, DYRK1B, DYTN, DZIP3, EAF2, EARS2, EBP, EBPL, ECI2, ECSIT, EDC3, EDEM2, EEF1AKMT2, EFHC1, EFL1, EIF1AY, EIF2D, EIF4EBP3, ELAC2, ELK1, ELP2, ELP3, ELP6, EMC2, EMID1, EML2, EPDR1, EPM2AIP1, EPS15L1, ERAL1, ERAP1, ERCC3, ERCC8, ERG, ERG28, ERGIC1, ERLIN1, ERV3-1, ESAM, ESCO1, ETAA1, ETFRF1, EVA1B, EXD3, EXOC6, EXOG, EXOSC2, EXOSC3, EXOSC7, EXOSC8, EXTL2, EZH2, F2R, F2RL1, FADS1, FADS2, FAHD2A, FAHD2B, FAIM, FAM117A, FAM161A, FAM216A, FAM219B, FAM222B, FAM50B, FAM76B, FANCF, FANCL, FANCM, FAR2, FARSB, FASTKD1, FASTKD2, FASTKD5, FBXL4, FBXO38, FBXW9, FGF16, FHIP2A, FHIT, FHL1, FKBP7, FLNB, FMC1, FPGS, FRA10AC1, FSAF1, FSTL1, FUNDC1, FUT8, G2E3, GABPA, GABPB1, GALNT7, GAPT, GAR1, GART, GATA2, GATB, GATC, GBP2, GBP3, GBP4, GCDH, GCFC2, GCNT1, GEMIN4, GFER, GFI1B, GFM1, GFM2, GFOD2, GGH, GLE1, GLI4, GLMN, GMCL1, GMDS, GMPR, GMPS, GNA12, GNAI1, GNG11, GNPAT, GNPNAT1, GOLGA8B, GOLPH3L, GORAB, GOT2, GPANK1, GPATCH4, GPHN, GPHRA, GPHRB, GPN1, GPR146, GPSM2, GPX7, GRAP, GRWD1, GSE1, GSKIP, GSTM1, GSTM2, GSTM3, GSTZ1, GTF3C2, GTF3C3, GTF3C5, GTPBP3, GUCY1A1, GUCY1B1, GUF1, H2AC14, H2AC25, H2BC11, HACD1, HACD3, HACL1, HARS1, HAT1, HAUS1, HAUS3, HDAC6, HDAC7, HDAC8, HDDC2, HDGFL3, HDHD3, HDIP1, HEATR1, HECTD3, HELLS, HEMGN, HENMT1, HEXD, HIBADH, HIBCH, HIC2, HLTF, HMG20A, HMGA2, HMGB3, HNRNPA1L3, HOMEZ, HOPX, HOXA10, HOXA7, HOXA9, HOXB2, HOXB4, HPGD, HPS4, HSD17B8, HSF2, HSH2D, HSPA13, HTR1F, HTRA2, HUS1, HYAL2, HYAL3, IARS1, ICA1, ICAM2, ICE2, IDNK, IFI27L1, IFRD2, IFT122, IFT172, IFT22, IFT57, IFTAP, IGF1R, IGF2BP1, IGF2BP2, IGFBP7, IGLL1, IGSF10, IGSF8, IKZF2, IL12RB2, IL18, IL1RAP, IL27RA, IMMP1L, IMMP2L, IMPA1, ING3, ING4, ING5, INKA1, INPP4B, INTS13, INTS4, INTS7, INTS8, INTS9, IP6K2, IPO11, IPO13, IPO5, IQCB1, ISOC1, ISY1, ISYNA1, ITFG2, ITGA5, ITGA6, ITGB3BP, ITM2A, JAM3, JMJD4, JUP, KANSL3, KAT6B, KATNB1, KBTBD4, KCNN4, KCNQ5, KCTD18, KCTD3, KDM1A, KDM5B, KEAP1, KHDC4, KIAA1586, KICS2, KIF9, KIFAP3, KIT, KIZ, KLF12, KLHDC2, KLHL12, KLHL20, KLHL23, KLHL6, KLHL7, KLRG1, KMT2A, KNOP1, KPTN, KRABD2, KRABD4, KRABD5, KRIT1, KRR1, L3HYPDH, LANCL1, LAPTM4B, LAS1L, LDAF1, LDAH, LDOC1, LEMD3, LETMD1, LIAS, LIG3, LINC02210-CRHR1, LLPH, LMBR1, LMF1, LMNB1, LONRF1, LPIN1, LRBA, LRP5, LRRC23, LRRC27, LRRC41, LRRC42, LRRC61, LRRC70, LRRC8A, LRRC8B, LRRC8D, LRRFIP2, LSG1, LTBP4, LXN, LYRM1, LYRM7, LYRM9, LZTFL1, LZTS2, MACIR, MACO1, MACROD1, MAD2L1, MAGED1, MAGEH1, MAN1B1, MAN2A2, MANBAL, MAP1A, MAP2K5, MAP3K7, MAP4K2, MAP7, MAP7D3, MAP9, MAPK8, MARK4, MAST4, MATK, MBD5, MCM2, MCM3, MCM7, MCRS1, MCTP2, MDC1, MDK, ME3, MECOM, MECR, MED17, MED19, MED20, MED21, MEIS1, MEN1, MEST, METAP1, METAP1D, METTL1, METTL14, METTL15, METTL17, METTL18, METTL2A, METTL3, METTL8, MEX3A, MEX3B, MFAP1, MFAP2, MFAP4, MFGE8, MIB1, MIEF1, MINPP1, MIS18A, MIX23, MKRN2, MKS1, MLC1, MLH3, MLLT3, MLST8, MMAB, MMRN1, MMS19, MMUT, MOAP1, MOB2, MOK, MOV10, MPHOSPH10, MPHOSPH9, MPI, MPL, MPO, MRE11, MRM1, MRM3, MRPL1, MRPL10, MRPL19, MRPL2, MRPL32, MRPL42, MRPL45, MRPL46, MRPL48, MRPL49, MRPL50, MRPS14, MRPS18A, MRPS2, MRPS22, MRPS27, MRPS30, MRPS9, MRTO4, MSH2, MSI2, MSMO1, MSRB3, MTERF3, MTG1, MTHFD1, MTHFD2L, MTHFSD, MTM1, MTMR2, MTNAP1, MTR, MTRF1L, MTRFR, MTX2, MUTYH, MYB, MYC, MYCN, MYL6B, MYO18A, MYO9A, MZB1, MZF1, MZT1, NAA35, NAA80, NAE1, NAP1L3, NAPEPLD, NARS2, NBAS, NBN, NBPF1, NBPF11, NCBP2, NCBP2AS2, NDN, NDUFAF1, NDUFAF6, NDUFAF7, NEDD1, NEDD4, NELFA, NFATC1, NFE2, NFRKB, NFYA, NGDN, NGLY1, NHLRC3, NIP7, NIPAL3, NIPSNAP1, NIT2, NKAPD1, NLE1, NMD3, NME1, NME6, NME7, NMRAL1, NOA1, NOB1, NOC3L, NOG, NOL11, NOL8, NOLC1, NOMO1, NOP2, NPR3, NQO1, NR1H3, NR2C1, NR2C2AP, NR6A1, NREP, NSMAF, NSUN3, NSUN4, NT5C2, NT5C3A, NT5C3B, NTHL1, NTPCR, NUBPL, NUCB2, NUDCD1, NUDT11, NUDT17, NUDT2, NUFIP1, NUP107, NUP155, NUP35, NUP37, NUP54, NVL, NXPE3, OARD1, OBI1, OCIAD2, ODF2, ODF2L, OGFOD1, OMA1, ORAI2, ORC2, OSGEPL1, OXCT1, OXLD1, P2RX1, P2RY8, P3H1, P4HTM, PAAF1, PABIR2, PAICS, PAK1IP1, PAK4, PALS1, PAM, PAM16, PAPOLG, PAPSS1, PARP6, PBX1, PBXIP1, PCCB, PCMTD2, PCNX4, PCYT2, PDCD11, PDCD7, PDCL, PDE4D, PDE7A, PDIK1L, PDLIM1, PDRG1, PEAR1, PELI2, PES1, PEX10, PEX14, PEX2, PEX5, PEX6, PFAS, PFKM, PFKP, PGAP2, PGM2L1, PGRMC1, PHC1, PHF19, PHF6, PHGDH, PHLPP1, PHTF1, PIAS3, PIAS4, PIBF1, PIGB, PIGBOS1, PIGM, PIGO, PIGP, PIGU, PIGV, PIK3C3, PILRB, PIM1, PINLYP, PIP5K1B, PITPNB, PKD2, PKIG, PLA2G12A, PLA2G6, PLAG1, PLAGL1, PLCB1, PLCXD1, PLEKHA5, PLPP1, PLPP5, PM20D2, PMM2, PMS1, PMS2, PNMA1, PNPT1, POC1B, PODXL2, POGLUT1, POGLUT2, POLD1, POLD2, POLG2, POLI, POLL, POLM, POLR1C, POLR1F, POLR2C, POLR2D, POLR2M, POLR3D, POLR3E, POLR3F, POT1, PPAT, PPFIBP1, PPIE, PPM1D, PPP1R37, PPP1R8, PPWD1, PRELID2, PREP, PRH1, PRIM1, PRIM2, PRIMPOL, PRKACB, PRKAR1B, PRKCH, PRKCQ, PRMT3, PRMT5, PRMT6, PROM1, PRPF39, PRPS1, PRR3, PRR7, PRSS57, PRUNE1, PRXL2A, PSKH1, PSMD10, PSMG4, PSPH, PTAR1, PTCD3, PTER, PTGDR2, PTGER2, PTK2B, PTP4A3, PTPN7, PTPRCAP, PTTG1, PUS7L, PXDN, PXMP2, PYCR1, PYGO2, QTGAL, QTRT1, R3HDM1, RAB34, RAB37, RAB3IP, RABEPK, RABGAP1, RABL2A, RAC3, RAD17, RAD18, RAD50, RAD51C, RALGPS2, RAMP1, RARS1, RAVER1, RBAK, RBM12B, RBM19, RBM28, RBM34, RBM4, RBM41, RBM48, RBM7, RBPMS, RCBTB1, RCC1, RCC1L, RCCD1, RCE1, RCL1, RCN1, RCN2, REC8, RECQL5, REPS1, RETREG3, REXO2, REXO5, RFC3, RFX3, RFX5, RGL4, RGP1, RGS3, RHBDD3, RHEX, RHOBTB1, RHOBTB3, RHOH, RIDA, RIMKLB, RIOK2, RIOX1, RMND1, RMP24, RNASEH2A, RNF125, RNF144A, RNF214, RNF220, RNF24, RNF31, RNF8, RNFT1, ROBO3, RP9, RPAP1, RPAP2, RPGR, RPP38, RPP40, RPRD1A, RPTOR, RPUSD4, RRAGB, RRP15, RRP1B, RRP8, RRP9, RSAD1, RSPRY1, RUSF1, RUVBL1, RUVBL2, RWDD3, RXYLT1, S1PR4, SAAL1, SACS, SAMD13, SARS2, SATB1, SAXO6, SCAMP1, SCARF1, SCCPDH, SCFD2, SCMH1, SCML2, SCML4, SCOC, SCRN2, SDE2, SEC22B, SEC22C, SEH1L, SELENOI, SEPTIN11, SERF1A, SERF1B, SERPINE2, SETD4, SETD9, SETMAR, SFXN1, SFXN4, SGF29, SGO2, SHF, SHPRH, SHQ1, SIRT3, SIRT5, SKAP1, SLC16A1, SLC17A9, SLC22A16, SLC25A17, SLC25A20, SLC25A26, SLC25A29, SLC25A38, SLC27A5, SLC30A9, SLC35B2, SLC35B3, SLC35E3, SLC37A1, SLC38A5, SLC39A3, SLC39A8, SLC41A3, SLC43A1, SLC44A2, SLC45A3, SLC48A1, SLC71A1, SLC9A7, SLC9B2, SLC9D1, SLF1, SMAD1, SMAD5, SMARCAD1, SMARCAL1, SMARCD1, SMC2, SMIM1, SMIM24, SMIM8, SMN2, SMURF2, SMYD3, SNAPC3, SNCA, SOCS2, SORD, SORL1, SP2, SPAG16, SPART, SPATA7, SPATC1L, SPATS2, SPIDR, SPIN1, SPIN2B, SPINK2, SPMIP4, SPOCK2, SPRY1, SPTAN1, SPTBN1, SQLE, SRBD1, SRD5A3, SRP68, SRPK1, SRSF8, SSBP2, ST3GAL3, ST3GAL4, STAMBP, STAP1, STARD10, STAT5B, STEEP1, STIM1, STK16, STK26, STK38, STMN3, STN1, STRADA, STRBP, STRIP1, STX17, SUCLA2, SUGP1, SULT1C4, SUPT20H, SUPT3H, SUPV3L1, SVIP, SVOPL, SWSAP1, SYNE1, SYNGAP1, SYNGR1, SYTL1, TAB1, TADA1, TAF2, TAF8, TAMM41, TAPT1, TARBP1, TARBP2, TARS3, TASP1, TBC1D10C, TBC1D22B, TBC1D23, TBC1D25, TBC1D31, TBCCD1, TBCK, TBL2, TBP, TCAF1, TCEAL9, TCEANC2, TDP2, TEC, TEFM, TESMIN, TESPA1, TEX10, TEX30, TFAP4, TFB1M, TFB2M, TFDP2, TFPI, TGDS, TGFBRAP1, TGIF2, THG1L, THOC3, TIA1, TIE1, TIMM8A, TIMM9, TIMP3, TIPIN, TM7SF3, TMA16, TMEM101, TMEM106B, TMEM106C, TMEM11, TMEM135, TMEM163, TMEM177, TMEM18, TMEM182, TMEM184C, TMEM185A, TMEM185B, TMEM216, TMEM220, TMEM245, TMEM254, TMEM260, TMEM263, TMEM35B, TMEM38B, TMEM41A, TMEM43, TMEM63A, TMEM68, TMEM69, TMEM87A, TMEM9, TMIGD2, TMTC4, TNFSF4, TNIK, TNPO2, TOGARAM1, TOP1MT, TOPORS, TOR1B, TOX, TP53I13, TP53I3, TPCN2, TPGS2, TPRA1, TRAFD1, TRAM2, TRANK1, TRAPPC2, TRH, TRIM13, TRIM24, TRIM4, TRIM52, TRIM56, TRIM58, TRIP6, TRMT10C, TRMT13, TRMT61A, TRMT61B, TRNT1, TRO, TRUB2, TSC22D1, TSEN15, TSEN54, TSN, TSPAN13, TSPAN2, TSPAN32, TSPYL4, TSTD1, TSTD2, TTC19, TTC27, TTC31, TTC32, TTC4, TTC5, TTLL12, TUBB4A, TUBB6, TUBGCP4, TXLNG, TXNL4B, TYMS, TYW3, TZMP1, UBA5, UBA7, UBE2T, UBFD1, UBIAD1, UBL4A, UBXN7, UHRF1, UHRF2, ULK3, ULK4, UNC13D, UNC45A, UNG, UPF3B, UQCC6, URI1, USP11, USP14, USP20, USP21, USP42, USP47, UTP4, VAMP5, VAT1, VEZT, VILL, VIPAS39, VRK1, WARS2, WASF1, WDR12, WDR18, WDR3, WDR43, WDR46, WDR48, WDR49, WDR5, WDR54, WDR59, WDR75, WDR83, WDSUB1, WFDC1, WRNIP1, WWOX, XAF1, XKR8, XPOT, XTBD1, XXYLT1, YAE1, YARS1, YARS2, YDJC, YEATS4, YIPF2, ZBED5, ZBED8L, ZBTB16, ZBTB20, ZBTB35, ZBTB44, ZBTB45, ZBTB8A, ZC3H14, ZC3H6, ZC3H8, ZC3HC1, ZC4H2, ZCCHC7, ZCCHC9, ZDHHC21, ZDHHC9, ZEB1, ZER1, ZFAND1, ZFAND2B, ZFP14, ZFP64, ZFP90, ZFPL1, ZFYVE1, ZFYVE27, ZKSCAN1, ZKSCAN4, ZMYM1, ZMYM4, ZMYND11, ZMYND8, ZNF121, ZNF134, ZNF141, ZNF195, ZNF226, ZNF227, ZNF253, ZNF254, ZNF260, ZNF266, ZNF268, ZNF28, ZNF281, ZNF302, ZNF326, ZNF329, ZNF33B, ZNF346, ZNF37A, ZNF397, ZNF410, ZNF420, ZNF426, ZNF429, ZNF439, ZNF444, ZNF445, ZNF451, ZNF493, ZNF496, ZNF506, ZNF512, ZNF521, ZNF529, ZNF561, ZNF566, ZNF574, ZNF576, ZNF606, ZNF610, ZNF618, ZNF627, ZNF639, ZNF664, ZNF668, ZNF677, ZNF680, ZNF69, ZNF691, ZNF692, ZNF7, ZNF708, ZNF711, ZNF717, ZNF736, ZNF737, ZNF738, ZNF74, ZNF75A, ZNF766, ZNF771, ZNF830, ZNF84, ZNF85, ZNF875, ZNF91, ZNHIT6, ZNRF1, ZSCAN18, ZSCAN2, ZSCAN21, ZSCAN9, ZW10
Column: EMS211310-supplement-Table_S1.xlsx-C2-HSC

Genes (392): ABCD4, ABHD4, ACAP1, ACBD6, ACOT13, ACOT2, ACOX3, ACSS1, ACTR6, ACY3, ADA, ADAT2, ADGRG1, ADPRM, AK3, ALDH1A1, ALKBH4, ANGEL1, ANGPT1, ANKRD28, AP1G2, APP, ARHGEF3, ARID5B, ARMH1, ATP2A3, AUTS2, B3GNT2, BAALC, BCAS4, BCL11A, BCL2, BDH2, BEND5, BET1, BEX2, BEX3, BIN3, BKGD, BPNT1, BRF2, C16orf54, C1QTNF4, C4orf46, CA8, CALCRL, CAMK2G, CAVIN1, CAVIN2, CBX2, CBX8, CCNB1IP1, CD109, CD200, CD34, CD3E, CD69, CD7, CD79A, CD79B, CD82, CDCA7, CDCA7L, CDK6, CEP290, CEP70, CFAP68, CHD1L, CHRM3, CHST12, CLDN15, CLEC2D, CLIP3, CLNK, CMBL, CMTR2, CNST, CPXM1, CRACD, CREB3L4, CRHBP, CRY1, CSGALNACT1, CSNK1G1, CSTPP1, CTSW, CUTC, CXXC5, CYFIP2, CYTL1, CYYR1, DBN1, DCP1B, DLK1, DNAJC18, DNASE1, DNMT3A, DNMT3B, DPH5, DPPA4, DVL2, EBPL, EFNA1, ELP4, EMCN, ERG, ERGIC1, ERI1, ERMP1, ESAM, EXD2, EXT2, FAM117A, FAM216A, FAM228B, FARSB, FCMR, FHIP2A, FHL1, FUT8, GATA2, GATA3, GBP4, GIMAP2, GLMN, GNAI1, GNG11, GNL3L, GPR146, GRAP, GSTM2, GUCY1A1, H2BC11, H2BC12, H3C10, HACD1, HARS2, HDAC7, HEMGN, HLF, HMGA2, HOPX, HOXA9, HOXB2, HOXB4, HPGD, HSH2D, HTR1F, ICA1, ID3, IFT57, IGF2BP1, IGF2BP2, IKBKE, IMPA1, INPP4B, INTS12, INTS4, IPO11, ISYNA1, ITM2A, JCHAIN, JUP, KAT6B, KCNN4, KDM5B, KIT, KLHDC2, KLRG1, KPNA5, KRABD4, KRI1, LAPTM4B, LCK, LEF1, LMAN2L, LPIN1, LRBA, LRRC61, LRRC70, LTB, LXN, LZTFL1, MAGED1, MAP4K2, MAST4, MATK, MDK, MED17, MED21, MED9, MEIS1, MEST, MFAP2, MFAP4, MIB2, MKS1, MLC1, MLLT3, MMAB, MMRN1, MPHOSPH9, MRM3, MRPL45, MRPS27, MSH2, MSI2, MSMO1, MSRB3, MTA3, MTMR6, MTRFR, MUL1, MUTYH, MYB, MYL6B, MZB1, NDN, NDUFAF7, NFE2, NIBAN3, NIPSNAP1, NKG7, NOG, NOP2, NPR3, NREP, NT5C3B, NTHL1, NUCB2, NUP107, OBI1, OCIAD2, ODF2L, OXLD1, PAM, PBXIP1, PDE7A, PFKP, PGAP2, PHGDH, PIGQ, PIGU, PLAAT4, PLCB1, PM20D2, PMS2, PODXL2, POLR2C, PRKACB, PRKCQ, PRKD2, PROM1, PRORP, PRSS2, PRSS57, PTGDR2, PTK7, PTPN7, PTPRCAP, PXDN, QTRT1, RAB13, RAB37, RAMP1, RASD1, RBPMS, RCL1, RCN1, RCN2, RDH14, RGP1, RHOBTB3, RHOH, RHPN1, RNF220, RNF31, RPP40, RPRD1A, RRP9, S1PR4, SAMD3, SATB1, SCAI, SCMH1, SCN3A, SCO2, SCRN2, SELENOI, SEPTIN1, SEPTIN11, SERF1B, SERPING1, SETD1A, SHQ1, SLC17A9, SLC25A51, SLC2A5, SLC37A1, SLC39A8, SLC9B2, SMAGP, SMARCAL1, SMIM24, SMYD3, SNRPN, SOCS2, SPAG16, SPATA2L, SPINK2, SPOCK2, SPTBN1, SS18, SSBP2, STAP1, STARD9, STIM1, STK26, STMN3, STRBP, SULT1C4, SUPT3H, SUPV3L1, SVIP, SYNGR1, SYTL1, TARBP1, TASP1, TBC1D10C, TBCC, TCTN1, TEC, TESMIN, TEX30, TFDP2, TFPI, THEM6, TIE1, TIMP3, TM7SF3, TMEM106B, TMEM135, TMEM200A, TMEM254, TMEM38B, TMIGD2, TNFSF4, TNFSF8, TOX, TP53BP1, TP53I3, TRANK1, TRH, TRIM32, TRIM5, TRUB1, TSC22D1, TSPAN2, TSPAN5, TTI1, TUBG2, UMPS, UQCC6, USP11, USP20, VARS2, VEZT, VPREB1, VWA5A, ZCCHC7, ZEB1, ZNF100, ZNF140, ZNF212, ZNF23, ZNF254, ZNF302, ZNF420, ZNF44, ZNF444, ZNF493, ZNF506, ZNF512, ZNF521, ZNF574, ZNF576, ZNF606, ZNF711, ZNF738, ZNF74, ZSCAN12, ZSCAN18
Column: EMS211310-supplement-Table_S1.xlsx-C2-HSC_ELP

Genes (682): ABCA7, ABCC3, ABCC4, ABHD16A, ABHD4, ABLIM1, ABLIM3, ACAD8, ACCS, ACRBP, ACTR3B, ACVR1, ADAT2, ADCY6, ADIPOR2, ADORA2B, AFAP1, AGBL5, AGPAT1, AHCTF1, AKAP19, AKT2, ALAD, ALOX12, ANGPT1, ANK1, ANKRD28, ANKRD33B, ANKRD9, ANO6, ANXA3, AP5S1, APPL2, AQP10, ARG2, ARHGAP10, ARHGAP21, ARHGAP6, ARHGEF12, ARHGEF3, ARL15, ARL6IP6, ARMC8, ASAP2, ASB8, ASH2L, ATE1, ATG4D, ATG9A, ATOSB, ATP2A3, ATP2C1, ATP8A1, AXIN1, B3GNT2, BANK1, BBC3, BCL2L1, BET1, BET1L, BEX3, BIVM, BLTP1, BLZF1, BTN3A2, C11orf21, C12orf75, C19orf33, C1orf116, C1orf198, C3orf52, CA13, CA2, CALCOCO1, CALD1, CALU, CARMIL1, CASP3, CASP6, CASS4, CATSPER1, CAVIN2, CCDC28B, CCDC68, CCL5, CCR4, CCRL2, CD109, CD151, CD226, CD40LG, CD69, CD82, CD9, CDC14B, CDC37L1, CDIP1, CDK17, CDK2, CDKN2D, CENPT, CENPV, CFAP45, CGRRF1, CHST12, CKAP5, CKB, CLCN3, CLCN4, CLDN5, CLEC1B, CLIC4, CLIP2, CLU, CMAS, CMTM2, CMTM5, CNST, COL24A1, COMTD1, COPS4, COQ2, CPNE5, CR1L, CRAT, CRKL, CST7, CSTPP1, CTDSPL, CTNNAL1, CTNS, CTSW, CTTN, CXCL2, CXCL3, CYB5R1, CYREN, DAAM1, DBN1, DCAKD, DCLRE1A, DENND2C, DENND4C, DGKD, DGKG, DGKI, DHCR7, DHRS7B, DMTN, DNAJB2, DNAJC16, DNM3, DOLPP1, E2F3, E2F6, ECE1, EFHC2, EFNB1, EFNB2, EGF, EGLN2, EGLN3, EHD3, ELOVL7, EMILIN1, EML2, ENDOD1, ENO2, ENTREP3, EPDR1, EPHX2, EPOR, EPS15L1, ESAM, EVA1C, EXOC3L2, F11R, F2R, F2RL3, FADS1, FADS2, FAH, FAM234A, FAR2, FAXDC2, FBXW9, FHL1, FHL2, FHOD1, FKBP1B, FN3K, FNBP1L, FRMD3, FURIN, FUT8, FYN, GABRE, GADD45A, GADD45G, GAS2L1, GATA1, GATA2, GCLM, GCSAML, GET1, GFI1B, GFOD1, GJA4, GMPR, GNAZ, GNB5, GNG11, GOLGA2, GOLT1B, GP1BA, GP5, GP6, GP9, GPD2, GRAP2, GRK4, GRK5, GRTP1, GSAP, GSE1, GTF3C5, GTPBP2, GUCY1B1, H2BC11, H3C10, HBD, HBG1, HBQ1, HEMGN, HERC1, HEXIM1, HEXIM2, HGD, HIPK2, HNRNPLL, HPGD, HPSE, HSDL1, HTATIP2, HTRA2, HYI, ICA1, ICAM2, IFI27L1, IFT57, IGF1R, IGF2BP2, IGSF10, INAFM2, INF2, ING5, INKA1, INKA2, INPP4B, INPP5B, INSIG2, IRAG1, IRAK2, ISCA1, ISOC1, ITFG1, ITGA2B, ITGA6, ITGB3, KALRN, KCNE3, KCTD10, KCTD20, KIAA0232, KIAA0513, KIFAP3, KIFC3, KLF9, KLHDC8B, KLHL5, KLHL6, LANCL3, LAPTM4B, LAT, LCA5, LCN2, LDLRAP1, LGALS12, LGALSL, LIMA1, LIN54, LIPH, LMNA, LMTK1, LRBA, LRP12, LRRC32, LRRC8B, LRRC8D, LRRFIP2, LTBP1, LURAP1L, LXN, LY6G5C, LY6G6F, LYPLAL1, MACIR, MAD2L1BP, MADD, MAFG, MAN2A2, MAP1A, MAP1LC3A, MAP3K5, MAP4K2, MAP4K5, MAPK6, MARCHF2, MARCHF3, MAST4, MAVS, MBOAT2, MBTD1, MCTP2, MCU, MED12L, MEIS1, MEST, MFAP3L, MFSD2B, MGAT4B, MGLL, MICU1, MIGA2, MINDY1, MINDY2, MINPP1, MITF, MLC1, MLH3, MMD, MMRN1, MOB1B, MOB3C, MPIG6B, MPL, MPP7, MSANTD3, MTFR1L, MTHFD2L, MTURN, MYCT1, MYL9, MYLK, MYO18A, MYOM1, NAE1, NBEAL2, NCK2, NCKAP1, NCKIPSD, NDST1, NECTIN2, NET1, NEXN, NFATC1, NFE2, NFIB, NHLRC2, NID1, NLK, NLRC5, NLRX1, NOL4L, NPAT, NPRL3, NRGN, NSMCE3, NT5C3A, NT5M, OPHN1, ORAI1, ORAI2, OSBP2, OTUD5, OXCT1, P2RX1, P2RY1, PADI4, PANX1, PAPSS1, PAPSS2, PARD3, PBX1, PCSK6, PCYOX1L, PDE3A, PDE4D, PDE5A, PDGFA, PDGFB, PDGFC, PDIA5, PDK1, PDLIM1, PDLIM7, PDZD8, PEAR1, PELO, PEX3, PF4, PF4V1, PFKP, PGM1, PGRMC1, PHETA2, PHKA2, PHTF1, PHTF2, PIK3CB, PIK3R6, PIM1, PKHD1L1, PKIG, PKP2, PLA2G12A, PLAG1, PLCH1, PLEKHF2, PLOD2, PLPP5, PNMA1, PPBP, PPM1A, PPM1L, PPP1R14A, PPP1R35, PRICKLE1, PRKAA1, PRKAR1B, PRKAR2B, PRKCQ, PRKD2, PROS1, PROSER2, PRR7, PRTFDC1, PRUNE1, PSRC1, PTCRA, PTGER3, PTGIR, PTGS1, PTK2, PTK7, PTP4A3, PTPN12, PYCR2, PYGB, QTMAN, RAB11FIP3, RAB13, RAB27B, RAB30, RAB33A, RAB37, RAB38, RAB3C, RAMP1, RASA3, RASGRP3, RBM38, RBPMS2, RCHY1, RCL1, RDH11, RECQL5, RGS3, RGS6, RHAG, RHBDD1, RHD, RHOBTB1, RHOF, RIPOR3, RIT1, RNF11, RNF24, RNF34, RNF8, ROCK2, RTN2, RUFY1, SACK1D, SACM1L, SAMD14, SAV1, SAXO6, SCFD2, SCYL2, SDC4, SELP, SEPTIN11, SERPINE1, SERPINE2, SERPINH1, SESTD1, SFI1, SH3BGRL2, SIAE, SIAH2, SIRT3, SLA2, SLAIN2, SLC10A3, SLC18A2, SLC22A17, SLC24A3, SLC30A5, SLC35D1, SLC35D3, SLC37A1, SLC39A3, SLC39A4, SLC44A1, SLC44A2, SLC50A1, SLC7A1, SLC7A5, SLC9A1, SLFN14, SLMAP, SLX4, SMIM1, SMIM3, SMIM5, SMOX, SMTN, SMYD3, SNCA, SPARC, SPATS2, SPHK1, SPIN2B, SPRY1, SPTB, SPTBN1, SPX, SRC, SRSF8, SSBP2, SSX2IP, ST3GAL3, STIM1, STK17A, STK26, STOM, STON2, STRADB, STRN4, STX1A, STXBP5, SUSD1, SWI5, SYTL4, TAL1, TANGO2, TBC1D20, TBC1D25, TBPL1, TBXA2R, TC2N, TCEA2, TCEAL9, TCTA, TDRP, TEC, TECPR2, TENT5C, TESPA1, TFPI, TGFB1I1, THBS1, TIMM22, TIMP3, TIPE1, TJP2, TLK1, TM6SF1, TMED8, TMEM140, TMEM163, TMEM164, TMEM185A, TMEM263, TMEM40, TMEM41A, TMEM45A, TMEM63A, TMEM63B, TMEM64, TMEM87B, TMEM91, TMSB4Y, TNFSF4, TNIK, TNNC2, TNNI3, TNS1, TOM1L2, TPM1, TPM2, TRAFD1, TRAPPC2, TRAPPC3L, TREML1, TRIM13, TRIM24, TRIM58, TRIP10, TRPC6, TSC22D1, TSPAN13, TSPAN15, TSPAN18, TSPAN2, TSPAN32, TSPAN9, TTC33, TTC39B, TTC5, TTC7B, TUBA4A, TUBA8, TUBB1, TUBGCP4, TVP23B, TWSG1, TXNL4B, UBASH3B, UBE2C, UBE2O, UBL4A, UNC13D, UNC45A, USP20, USP47, UTY, UXS1, VAMP7, VANGL1, VAPB, VCF1, VKORC1L1, VPS13A, VPS26B, VPS37B, VWA5A, WASF1, WDR44, WFDC1, WIPI1, WRNIP1, XIRP2, XK, XPNPEP1, XYLT2, YES1, YOD1, ZBTB16, ZC3HAV1L, ZCCHC17, ZFAND2B, ZFYVE21, ZGLP1, ZMYND8, ZNF175, ZNF185, ZNF33A, ZNF431, ZNF664, ZNF778
Column: EMS211310-supplement-Table_S1.xlsx-C2-Megakaryocyte

Genes (18): ANXA3, BPI, CAMP, CD177, CDA, CHI3L1, CRISP3, DEFA1B, DEFA3, HP, LCN2, LTF, MMP9, PGLYRP1, RGL4, S100A12, S100P, TFF3
Column: EMS211310-supplement-Table_S1.xlsx-C2-Myelocyte-like

Genes (62): ACSL1, ADGRE3, ADGRG3, ADM, ANXA3, AP5B1, APOBEC3A, AQP9, ASGR1, BST1, CDA, CKAP4, CLEC4D, CLEC4E, CLEC5A, CMTM2, CPD, CYFIP2, CYP1B1, DGAT2, DYSF, ECE1, F5, FCAR, FCGR3B, FOLR3, FPR2, G0S2, HK2, HK3, HP, IGF2R, LILRA5, LRRK2, LTB4R, MCEMP1, MEGF9, MGAM, MTARC1, NFE2, ORM1, ORM2, PADI2, PADI4, PGLYRP1, PROK2, QPCT, RAB27A, RBP7, RGL4, S100A12, S100A8, S100P, SLC11A1, STEAP4, THBS1, TNFAIP6, TNFRSF10C, TREM1, TUBA4A, VNN1, VNN2
Column: EMS211310-supplement-Table_S1.xlsx-C2-Neutrophil

Genes (16): APOBEC3A, BIRC3, CD300E, CD79B, CDC42EP2, CDKN1C, CLEC12A, FCGR3A, GBP2, GCH1, HK3, IFITM1, LILRA1, LILRA5, PTGIR, TCF7L2
Column: EMS211310-supplement-Table_S1.xlsx-C2-Non-cla_mono

Genes (372): ABCC4, ACAD8, ACRBP, ACSM3, ADORA2B, AEN, AGO3, AGPAT5, AKAP19, ALOX12, ANK1, ANKRA2, ANKRD33B, ANKRD49, ANKRD9, ANXA3, AQP10, ARHGAP6, ARID5B, ARL15, ARRDC4, ATG4D, ATG9A, ATOSA, ATP6V0A2, B3GNT2, B4GALT4, BBC3, BCL2L1, BET1, BLTP3A, BLZF1, BPGM, BROX, BSDC1, BTBD19, C12orf76, C1orf52, CA2, CARMIL1, CASP3, CAV2, CAVIN2, CBLB, CCNT2, CD226, CD58, CDC16, CDK17, CDK7, CDKL1, CEP44, CHAMP1, CISH, CLCN3, CLCN7, CLEC1B, CLK4, CMAS, CMTM5, CNST, COL24A1, COX10, CPEB2, CPEB4, CREBRF, CREBZF, CRKL, CRYM, CTNNAL1, CTNS, CXCL3, DAAM1, DCLRE1A, DENND4C, DEPP1, DGKD, DIPK1B, DMTN, DNM3, DPH2, E2F1, E2F3, ECE1, EGLN3, ELL2, ELOVL7, ENDOD1, EPB41, ESAM, F2R, FAXDC2, FBXO3, FBXO30, GAB1, GADD45A, GADD45G, GAS2L1, GATA1, GATA2, GCLM, GDF15, GFI1B, GMPR, GNG11, GP1BA, GP9, GRAP2, GUCY1B1, H2AC11, H2AC13, H2AC14, H2AC15, H2AC17, H2BC11, H2BC12, H2BC15, H2BC18, H2BC21, H3C10, H4C11, H4C12, H4C14, H4C15, H4C16, H4C2, H4C8, HBG1, HEMGN, HERC1, HSBP1L1, HTATIP2, ICAM2, IGF1R, IGF2BP2, IKZF4, IKZF5, ING5, INKA1, INKA2, INPP5K, KALRN, KBTBD2, KCTD13, KDM5B, KEL, KHDC4, KIAA0232, KIAA1586, KIFAP3, KIFC3, KLF1, KLHL24, KLHL42, KLHL5, LANCL3, LAPTM4B, LARP4, LAT, LDB1, LEMD3, LGALSL, LMBRD2, LRP12, LRRC8B, LTBP1, LXN, LYSMD3, MACIR, MACO1, MAD2L1BP, MAP4K5, MAPK6, MARCHF3, MBTD1, MCTP2, MEIS1, MFAP3L, MFSD11, MFSD2B, MGME1, MIGA2, MIMS2, MITF, MMD, MOB1B, MOB3C, MPIG6B, MPL, MSI2, MTRR, MTURN, MYLK, MYLK3, NECAB3, NET1, NEXN, NFATC1, NFE2, NPAT, NT5C2, NT5C3A, NT5M, NUDT4, OPTN, OTUD5, P2RX1, P2RY1, PBX1, PCGF5, PDE5A, PDGFA, PDGFB, PDK1, PDLIM1, PDZD8, PDZK1IP1, PEAR1, PELI2, PF4, PHF1, PHF7, PHTF2, PIM1, PIM2, PITPNB, PKHD1L1, PKIG, PLAG1, PLCXD1, PLD6, PLEKHF2, POLR1C, POLR3E, PPBP, PPM1A, PPP4R3B, PRIMPOL, PRKAR1B, PRKAR2B, PTBP2, PTDSS2, PTGIR, PTGS1, PTK2, PTP4A3, PXMP4, RAB27B, RAB30, RAB37, RAB3IP, RBM38, RBM7, RCHY1, RCL1, RDH11, REXO2, RHAG, RIMKLB, RIMOC1, RIPOR2, RIPOR3, RNF103, RYBP, SAMTOR, SDE2, SELP, SENP5, SERPINE1, SGMS1, SIAH1, SIRT3, SLC16A1, SLC25A17, SLC39A8, SLC66A2, SLC71A1, SLFN14, SMIM1, SMTN, SNCA, SOCS2, SORBS1, SOS1, SPHK1, SPRY1, SRSF8, SSBP2, SSX2IP, STAM, STIM1, STOM, STON2, STRADB, STX17, SUOX, SUSD1, SWT1, TAL1, TBC1D15, TBPL1, TBXA2R, TCEAL9, TCP11L2, TENT5C, TFPI, TFR2, THBS1, THRA, THUMPD1, TIMP3, TIPE1, TMEM140, TMEM263, TMEM40, TMEM64, TMEM91, TNFSF4, TNIK, TNS1, TRAF6, TRAPPC2, TRAPPC2B, TRIM13, TRIM23, TRIM24, TRIM58, TSC22D1, TSPAN32, TTC33, TUBA4A, TUBB1, TWSG1, TXLNG, TXNDC16, TXNL4B, UBE2H, UBL4A, UIMC1, USP12, USP20, USP42, UTY, VAPB, WASF1, WASL, WIPI1, XK, XPNPEP1, XRN1, YES1, YOD1, YRDC, ZBTB11, ZFYVE1, ZFYVE27, ZMYM5, ZMYND8, ZNF134, ZNF140, ZNF175, ZNF185, ZNF197, ZNF224, ZNF274, ZNF431, ZNF518B, ZNF567, ZNF606, ZNF714, ZNF778, ZSCAN18
Column: EMS211310-supplement-Table_S1.xlsx-C2-Platelet

Genes (288): ACAP3, ACOT7, ALYREF, ANAPC15, ANLN, APOBEC3B, ARHGAP11A, ARHGEF39, ARMH1, ASF1B, ASGR2, ASPM, ASRGL1, ATAD2, ATAD5, AURKA, AURKB, AZU1, BARD1, BCL2L12, BIRC5, BRCA1, BRCA2, BST1, BTG3, BUB1, BUB1B, C12orf75, C21orf58, CARHSP1, CBX5, CCDC18, CCDC34, CCNA2, CCNB1, CCNB2, CCNF, CD2, CDA, CDC20, CDC25B, CDC45, CDCA3, CDCA4, CDCA5, CDCA7, CDCA8, CDK1, CDK5RAP2, CDKN3, CDT1, CENPA, CENPE, CENPF, CENPH, CENPK, CENPM, CENPN, CENPU, CENPW, CEP152, CEP55, CEP78, CES1, CHAF1A, CHEK1, CHTF18, CIP2A, CIT, CITED4, CKAP2, CKAP2L, CKAP4, CKAP5, CKS1B, CLEC11A, CLSPN, DBF4, DDB2, DDX11, DEPDC1B, DHFR, DIAPH3, DLGAP5, DNAJC9, DSN1, DTYMK, DYNC2I2, E2F2, ERLIN1, EZH2, FAM107B, FAM111A, FANCA, FANCD2, FANCI, FASN, FBXO5, FEN1, FLNB, FOXM1, GCHFR, GGH, GINS2, GINS4, GMNN, GOLM1, GPSM2, GRK6, GTSE1, H1-5, H2AC11, H2AC12, H2AC13, H2AC14, H2AC16, H2AC17, H2AX, H2BC9, H3C10, H3C2, H3C3, H3C8, HEBP2, HELLS, HERC5, HIRIP3, HJURP, HMGB3, HMMR, HP, IGF2BP1, IGF2BP2, IGFBP2, IGFBP7, INCENP, KBTBD11, KCNE5, KIF11, KIF14, KIF15, KIF18B, KIF20A, KIF20B, KIF22, KIF23, KIF2C, KIFC1, KNL1, KNSTRN, KNTC1, LIG1, LMNB1, LMNB2, LRG1, LRR1, MAD2L1, MCEMP1, MCM2, MCM3, MCM4, MCM6, MCM7, MCM8, MDC1, MELK, MGST1, MIS18A, MKI67, MND1, MPHOSPH9, MPO, MS4A3, MT1X, MTFR2, MTMR11, MXD3, MYBL2, NCAPD2, NCAPD3, NCAPG, NCAPG2, NCAPH, NCAPH2, NDC1, NDC80, NFE2, NKG7, NLRC5, NRGN, NRM, NSD2, NT5DC2, NUCB2, NUF2, NUP210, NUSAP1, OAF, ODF2, ORC1, ORC6, PADI4, PAQR4, PCLAF, PCNA, PDSS1, PDXK, PHF19, PHGDH, PKMYT1, PLK1, POC1A, PRC1, PRIM1, PRR11, PSRC1, PTK2B, PTTG1, PXMP2, RAB27A, RAB3D, RACGAP1, RAD51AP1, RANGAP1, RAPGEF2, RECQL4, RFC3, RFC4, RFC5, RFLNB, RFWD3, RMI1, RMI2, RNASE2, RNASE3, RNASEH2A, RNF26, RPL39L, RRM1, RRM2, RUMY1, RUMY2, S100A12, S100P, SAC3D1, SAE1, SAP30, SAPCD2, SERPINB8, SGO1, SGO2, SHCBP1, SKA2, SKA3, SLC2A4RG, SLC44A1, SMC2, SMC4, SNRNP25, SPAG5, SPC24, SPC25, SPDL1, SQLE, TCF19, TEDC1, TESMIN, TFDP1, TIMELESS, TK1, TMED8, TMEM106C, TMEM170B, TMX4, TNNT1, TOP2A, TOPBP1, TPX2, TROAP, TUBA4A, TYMS, UBE2C, UBE2S, UBE2T, UHRF1, UPK3A, VRK1, ZWINT
Column: EMS211310-supplement-Table_S1.xlsx-C2-Promonocyte-like

Genes (49): ATAD2, AZU1, CDT1, CENPF, CENPK, CENPM, CENPU, CIP2A, CITED4, CLEC11A, CLSPN, CTSG, GINS2, HELLS, HP, IGFBP2, KBTBD11, KCNE5, MCM2, MCM4, MCM7, MKI67, MLC1, MPO, MS4A3, NCAPD2, NKG7, NT5DC2, NUCB2, PCLAF, PHGDH, PRSS57, PRTN3, RFLNB, RGL4, RNASE2, RNASE3, RRM1, S100P, SERPINB10, SERPINB8, SLC2A4RG, TIMELESS, TK1, TOP2A, TYMS, UBE2C, UHRF1, WEE1
Column: EMS211310-supplement-Table_S1.xlsx-C2-Promyelocyte-like

Genes (35): ADM, ASGR1, ASGR2, BST1, CDA, CKAP4, CLEC4E, DYSF, FCN1, G0S2, HK3, KCNE1, LILRA5, LRRK2, LTB4R, MCEMP1, MEGF9, MGST1, MTMR11, NFE2, OLIG1, PADI4, RAB27A, RBP7, RNASE2, S100A12, S100A8, S100P, SLC11A1, STEAP4, THBS1, TREM1, VCAN, VNN2, VSTM1
Column: EMS211310-supplement-Table_S1.xlsx-C2-S100A12-hi_cla_mono

Genes (48): A2M, ABCA1, ABCC5, ABCG2, AGR2, BLVRA, C1QB, C2, CCL2, CD163L1, CD209, CD28, COLEC12, CTSL, EGFL7, FAM20A, HOMER3, HPGDS, HRH1, IGF1, IGFBP4, ITGB5, ITSN1, LILRB5, LYVE1, MAN1A1, MERTK, MTUS1, NPL, NRP1, NRP2, PCDH12, PLEKHG5, PLTP, RAB3IL1, RCN3, RNASE1, SCN9A, SELENOP, SIGLEC1, SLC12A5, SLC7A8, SLCO2B1, SPP1, TMEM37, TNFRSF25, VSIG4, WWP1
Column: EMS211310-supplement-Table_S1.xlsx-C2-SPP1_MΦ

Genes (168): A1BG, ABCC4, ACHE, ADAM19, ADORA2A, ALCAM, ANKRD33B, ANKRD55, ANTXR2, AOC1, APOBEC3H, ARHGAP10, ARHGAP22, ARL17B, ATP6V0A2, ATP8A1, AUTS2, BACC1, BCL2L11, BCL2L14, BIRC3, BTN2A2, CASP7, CASTOR1, CCDC28B, CCDC81, CCL19, CCL22, CCR7, CD1E, CD200, CD274, CD40, CD80, CEP135, CEP15, CHD3, CHST7, CKB, CLIC2, COMTD1, CXCL10, CXCL9, CYB5A, DAAM1, DCAF6, DHX58, DLGAP4, DSG2, DUSP4, DUSP5, EBI3, EDARADD, ENO3, ENOX1, EPSTI1, ETV3, ETV3L, FAS, FBXO27, FLT3, FOXD4L3, FOXD4L4, GADD45A, GBP1, GBP4, GCSAM, GNG11, GPR137B, GPR157, H6PD, HDHD3, HLA-DOB, HLA-DQB2, HLA-F, HMSD, HOPX, ICAM4, ICOSLG, IDO1, IL15, IL32, IL4I1, IL7R, IRF4, ISG20, JAG1, LAD1, LAMP3, LIMCH1, LRRC61, LRRFIP2, LUZP1, LY75, LZTFL1, MACROH2A2, MAP1LC3A, MAP3K14, MAP4, MGLL, MMD, MREG, MYO1C, NCCRP1, NDE1, NECTIN2, NET1, NIBAN1, NMRK1, NRP2, NUAK2, P2RY10, P2RY8, PALM2AKAP2, PHLDA2, PLAAT3, PLEKHG1, PLXNC1, POGLUT1, POLD1, PPP1R16B, PSD3, PSEN2, RAB30, RAB5B, RASGRF1, RASGRP3, RFTN1, RHOF, RNF19B, SAMD9L, SBNO2, SLC22A23, SLC44A1, SLCO5A1, SNN, SNX11, SOCS1, SPIB, TBC1D4, TBC1D8, TFPI2, THAP2, TMCC3, TMEM176A, TMEM176B, TNFRSF8, TNIP2, TRABD2A, TRADD, TRAF1, TRAF5, TRAFD1, TREML1, TRIP10, TSPAN13, TSPAN15, TSPAN33, TUBB6, TVP23A, UBD, VAC14, WNT5B, ZC3H7B, ZEB1, ZNF296, ZNF366, ZNF608
Column: EMS211310-supplement-Table_S1.xlsx-C2-aDC_1

Paper: PMC7618435 (part 7 of 11)
